Paper: PMC11519623
Gene lists read by software from the paper's tables and supplementary files (Rummagene). Names were converted to human gene symbols, whatever the organism studied; row order is not kept.

Column: 41467_2024_53692_MOESM4_ESM.xlsx-Data_S3-Unnamed_1; 41467_2024_53692_MOESM13_ESM.xlsx-Fig_5c-e-Target_genes
Genes (393): DYTN, SEC61G, C2CD2, CCDC83, HSCB, PLEK, OCA2, CFAP77, STC1, CAPN14, EXD1, FOXI2, SMARCA5, SNCG, TRPC3, ZBTB20, TMEM161B, SELENON, MINPP1, ARPC1B, HSPA4, TEF, LY86, TSPAN18, TYW5, AK7, DHRS12, C1QTNF12, HEPACAM2, ZBTB47, CFAP52, FRYL, GRXCR1, ALS2, CWH43, FDXR, TBC1D13, PSTPIP2, NOP58, KIF26B, QDPR, GCNA, TBCE, SRGAP3, JPH3, UGT8, LDHD, HPS5, EBF2, FASTKD1, RNF122, RPL13, CCDC175, RAPGEF1, FNDC1, POPDC2, LMCD1, MAIP1, GINS2, ESCO2, DEUP1, LCAT, IGFBP5, ASPM, ARRDC4, TAFA3, RASSF3, ZNF143, POMGNT1, BLK, RAB37, DOK2, RHAG, RAP2A, SLC35F3, GRIK1, WNK4, VSTM5, MDH1B, EPCAM, BRF2, MRPL58, FSAF1, PIK3R5, ARL6IP5, FZD5, SPECC1, ABCA8, VPS13D, IGFBP2, CHP1, IGDCC4, CENPQ, TMEM243, FHDC1, GPC3, TMEM254, TEX2, FAM20C, STON1, BHLHE41, TNIP2, PAPSS2, CPXM1, ADAMDEC1, CYRIB, SYT15, SRM, STK32C, PPM1J, GSKIP, CIDEA, SPRED2, UBE2J2, CDCA2, NPS, DNAH3, KIF25, ANLN, ARL4C, HNF1A, BMAL1, MXRA7, MMD, SLC20A2, DNAAF9, SLC35F6, ADAM33, DESI2, TAF1D, CISD1, DTNA, CENPH, TXNL1, BOD1, C11orf97, LYSET, NTN1, DNAAF5, PRKAR1B, SPRY4, PTGR1, ADAP2, PLEKHO2, CFAP99, NRIP2, SOX8, CCN4, KIAA0513, SIX1, COMMD1, GPR141, HEY1, RHCE, SLC6A4, FAM180A, LDHA, CAAP1, NFATC1, GALNS, UTRN, CCNA2, CHSY1, MRPL42, NKIRAS1, MRPL53, PI4K2B, SLC10A4, ADGRA2, RPS3, ZBTB42, LURAP1, CDR2L, PPM1H, SLC16A6, CASKIN2, TCF7L2, SLC16A1, TSPAN1, CHRDL2, F13A1, SLC22A31, TEC, MRE11, PLAA, CAVIN1, DRC8, BCAR1, SPAG1, BAIAP2, FAM167A, TRAIP, TMEM41B, RAMP2, ACTR3B, USP43, WDR7, TRIP11, SLCO2A1, XKR6, CRLF3, TANC2, ENKUR, RHOT1, ZDHHC12, BID, ADCY3, BCL2L11, FBXO48, KIF18B, SLC16A5, DHRS3, IRF8, XPO7, STARD13, ATP8A1, P2RY2, SPAG6, HNRNPAB, MGAT5B, EGFR, SUGCT, CHEK2, CRISPLD2, ATP6V1A, HFM1, ALDH1A1, RUNX1T1, MECOM, SLAIN2, UNC93A, BUB1, TPD52, SELENOS, BBS5, PLA1A, SCARA3, CFAP210, PCSK1, LAMA3, RACGAP1, SNTN, ANXA1, CATSPERE, PDE1C, PWWP2B, NME5, CLU, NDP, GPRIN2, UNC5D, PTPRG, STK35, HBA1, CTSB, MAP7D2, C1D, SCUBE2, CRKL, FGFRL1, CMC4, UGCG, TNS1, PRSS23, MEI1, TAF4, CENPO, NSG2, B3GALT6, CDC7, HELZ2, TAGLN3, KLHL23, SLC38A6, NR1D2, ACAA1, NSRP1, THRB, TIA1, GRHL2, PDPR, PTPN13, MYO1G, NXPH2, INF2, CTSC, ANKRD49, EOGT, LAP3, LDB3, ARHGAP33, C5orf24, MEIG1, TPH1, PHYHIPL, MAP1LC3B, UBR3, SNTB1, SRP14, HRH2, PLCD1, RNF5, MAB21L3, DESI1, FUT4, XCR1, C10orf90, PLEKHG1, TNFRSF18, GPR20, SDK2, RAB17, DRC1, ATG2A, DOLK, TOGARAM2, KREMEN1, FECH, PLEKHD1, RGS9, STX11, GFRA2, SMARCD1, ANXA2, MALL, HAUS1, GLRX, TUBB1, DOCK9, PHYHD1, RHOBTB3, TMEM45A, PHLDB2, GKN2, PLK4, MYO6, ARRDC3, DYSF, TNIP3, IRS2, PCYOX1, PLAC9, WEE1, ZFHX3, RCAN2, TENT5C, RGMA, RUNX3, NTNG2, CBS, STMP1, TNFRSF13B, LRRC8A, PRRT1B, ALOX5AP, ADAM12, ABLIM3, IFT74, TIMCC, MICAL3, CD82, ADSS2, PNPLA2, ATP8B1, RGS22, GPR183, NKX3-1, SHQ1, C4orf33, SLC25A19, TRMT5, PBK, NFIA, NRG4, SLC7A5, SGSH, MAGI1, TMEM266, SYNM, DPYSL2, ZNF395, NPHP1, SNU13, XBP1, GABRG3, PRAP1, TP53I11, AAK1, NHERF1, WLS, DLEC1, HDAC7, KCNT2

Column: 41467_2024_53692_MOESM13_ESM.xlsx-Fig_S7-gene_id
Genes (13): IGFBP5, PNKD, RPL37A, CXCR1, SMARCAL1, XRCC5, IGFBP2, VIL1, PRKAG3, MARCHF4, CNOT9, TNS1, RNF25
